Gene lists read by software from the paper's tables and supplementary files (Rummagene). Names were converted to human gene symbols, whatever the organism studied; row order is not kept.

Genes (44): HLA-A, C10orf88, RPS17, COL5A1, MEF2D, MACF1, PLRG1, SDF2, CEP76, DNAJA2, ASB9, POLR2M, DHTKD1, FHIP1B, CLUH, LSM4, IMPDH2, BCL3, IQGAP2, FNIP1, PLEKHF2, TRAPPC2L, DUT, RAP1A, TAB3, PLBD1, PUS1, NECAP2, RIMKLB, CORO2A, COPZ1, CRADD, IREB2, MAPDA, UBXN2B, NTMT1, ALKBH5, LNPEP, SEZ6L2, CNOT2, ASAP2, CAMKK1, HDDC2, TRIP12
Column: 41467_2021_21540_MOESM6_ESM.xlsx-Sheet_3-Unnamed_1
Caption: proliferation, cell survival, growth, and angiogenesis. In AKT1 SIESTA experiment (data in Supplementary Data **3**)  Supplementary Data 3

Genes (7): GPX1, GULP1, PRDX6, GSTO1, PRDX2, GSTO2, GPX4
Column: 41467_2021_21540_MOESM5_ESM.xlsx-Sheet1-Unnamed_2
Caption: cysteine level. For this purpose, we incubated the recombinant candidate proteins GPX1, GPX4, GSTO1, GSTO**2**  Supplementary Data 2

Genes (58): PAXX, MOCS2, UBE2C, ARF5, PDRG1, MTMR6, LRRC20, HNRNPA1, DERA, ILF2, ATF2, EPN2, PIN4, MLLT1, HDAC2, NME7, UFD1, DLGAP4, CCT3, NPEPPS, GAPDH, PUM1, DNAJA2, HNRNPUL1, TRIM47, ILF3, GLRX2, ALDH6A1, PPIL1, HDDC2, BLOC1S3, SNX8, IPO4, RSU1, PSMD7, CDK4, SNX27, YBX1, CCT4, SKIC8, CTBP2, TFRC, CCT7, KIF1B, UBE2M, JMJD7, CASP6, UCHL5, DCAF11, RABEP2, BSG, DNAJA1, SF3A1, PFKP, CCT6A, GUK1, OSTF1, PTEN
Column: 41467_2021_21540_MOESM8_ESM.xlsx-Sheet_3-Unnamed_1
Caption: the proteins shifting with the cosubstrate nicotinamide adenine dinucleotide (NAD) (data in Supplementary Data **5**)  Supplementary Data 5

Genes (77): DCTN1, HAUS1, CANX, MAPK8IP3, LDLR, PRDX5, OS9, DNAJC8, PPP6C, PRDX3, KPNB1, LRBA, ABI1, HSPBP1, PRDX1, NT5DC3, TOMM34, FLAD1, FAM3C, SSRP1, GULP1, ACADM, NISCH, GSTO2, CAPZB, BRAF, ZNF771, PRDX2, PSMD5, GPX4, LRRC41, MRPL1, RNASET2, KLHL11, TSFM, ERI1, C8orf76, SFSWAP, EIF3B, SIPA1, PROS1, RBBP7, OXSR1, COPS5, PNPLA2, DCUN1D3, ETHE1, UBR7, CSNK1A1, USP5, NXN, RBBP4, PRCP, STRAP, FRA10AC1, COPE, RABL6, ACAA1, TXNL1, WDSUB1, GSTO1, GPX1, OGA, GPS1, WDR62, CYB5R2, GRWD1, ADO, CYB5R4, EPRS1, PRKAR2A, FKBP2, SMYD5, HEXB, PHF23, C10orf88, PRDX6
Column: 41467_2021_21540_MOESM4_ESM.xlsx-Sheet_3-Unnamed_1
Caption: enzymatic reaction involving an oxidoreductase. For this reaction we employed human selenoprotein thioredoxin reductase **1**  Supplementary Data 1

Paper: PMC7910609
